Paper: PMC12647720
Source: Rummagene, which extracts columns of genes from supplementary tables. Genes are given as human symbols even where the study used another organism, and not in the table's order.

Column: 41598_2025_25853_MOESM9_ESM.pdf-4-Unnamed_9
Genes (5): CLEC12A CTPS2 CUL4B DDX1 DKC1

Column: 41598_2025_25853_MOESM9_ESM.pdf-4-Unnamed_38
Genes (11): EXO1 FTSJ3 GARS1 GCN1 GPATCH1 GPATCH4 HCFC1 HGS HSF2BP IGF2BP3 SACK1D
